Paper: PMC3283206
Gene lists read by software from the paper's tables and supplementary files (Rummagene). Names were converted to human gene symbols, whatever the organism studied; row order is not kept.

Column: mv-v18-317.nxml--Gene
Caption: and Applied Biosystems 7500 Real-Time PCR System (Applied Biosystems). The primers are provided in **Table 1**  Primer sequences used for qRT–PCRIL-1βIL-2IL-6IL-17MMP-9TNF-αGAPDH
Genes (5): GAPDH, IL17A, IL2, IL6, MMP9
